Paper: PMC12180266
Source: Rummagene, which extracts columns of genes from supplementary tables. Genes are given as human symbols even where the study used another organism, and not in the table's order.

Column: 13059_2025_3624_MOESM13_ESM.pdf-0-Marker
Genes (7): CD274, CD4, CD68, CD8A, FOXP3, NCAM1, PTPRC

Column: 13059_2025_3624_MOESM19_ESM.xlsx-MC-AIF1
Genes (98): AQP4, ASTN1, BMPR1B, BOC, CA10, CCR7, CD14, CD163, CD19, CD37, CD4, CD44, CD69, CD83, CFAP44, CNTN2, CNTNAP5, COL1A2, CTLA4, DCAF4, DCN, DDX31, DIAPH3, DRAXIN, DSCAM, EGFR, EOMES, EPHA5, EPHA8, ERBB4, ESRRG, EZH2, FCGR3A, FOXJ1, FOXP2, GABRA5, GFI1, GFI1B, GLI1, GLI2, GLRA1, GPC5, GRIA2, GRIN2B, GRM8, HBA2, HBG1, HHIP, HS6ST3, IGDCC3, IGF1, IGFBP7, IL4, ITGAM, KHDRBS2, KIRREL2, LAMA2, LHX9, LMX1A, MEIS2, MKI67, MOG, MYC, MYCN, NCAM1, NCAM2, NCKAP5, NNAT, NPAS3, NRXN3, OLIG2, OTX2, PBX3, PLEKHA7, POU5F1B, PRDM6, PTCH1, PTPRC, PTPRO, QKI, RALYL, RBFOX3, RIT2, SEMA6A, SLC35F3, SRC, SV2B, TLL1, TMEM108, TMEM119, TMEM132D, TNC, TOP2A, TRPC3, TRPM3, TUBB4A, TULP1, ZFHX3

Column: 13059_2025_3624_MOESM19_ESM.xlsx-Merscope-AIF1
Genes (138): APOD, AQP4, ASTN1, ATOH1, BCAS1, BMPR1B, BOC, BRAF, C5AR1, CA10, CCR7, CD14, CD163, CD19, CD274, CD37, CD4, CD40, CD44, CD69, CD74, CD83, CDH5, CDKN1A, CDKN2A, CFAP44, CNTN2, CNTNAP5, COL1A2, CTLA4, CX3CR1, DCAF4, DCN, DDX31, DIAPH3, DLL3, DRAXIN, DSCAM, EGFR, EIF2AK3, EOMES, EPHA5, EPHA8, ERBB4, ESRRG, EZH2, FCGR2A, FCGR3A, FOXJ1, FOXP2, GABRA5, GFI1, GFI1B, GLI1, GLI2, GLRA1, GPC5, GPR17, GPR68, GRIA2, GRIN2B, GRM8, GYPA, HBG1, HCAR3, HHIP, HLA-A, HLA-B, HLA-C, HLA-DPA1, HLA-DPB1, HLA-DRA, HLA-DRB1, HS6ST3, IGDCC3, IGF1, IGFBP7, IL4, ITGAM, KCNH8, KHDRBS2, KIRREL2, LAMA2, LHFPL3, LHX9, LMX1A, LRRC4C, MEIS2, MKI67, MOG, MRC1, MYC, MYCN, NCAM1, NCAM2, NCKAP5, NNAT, NPAS3, NRXN3, OLIG2, OPCML, OTX2, PAX6, PBX3, PCDH15, PDCD1LG2, PDGFRA, PLEKHA7, POU5F1B, PPP1R17, PRDM6, PTCH1, PTPRC, PTPRO, PTPRZ1, QKI, RALYL, RBFOX3, RFTN2, RIT2, SEMA6A, SLC35F3, SNTG1, SRC, SV2B, TLL1, TMEM108, TMEM119, TMEM132D, TNC, TNR, TOP2A, TRIM9, TRPC3, TRPM3, TULP1, VTCN1, ZFHX3

Column: 13059_2025_3624_MOESM19_ESM.xlsx-Xenium-ABCC9
Genes (343): ABTB3, ADAMTS12, ADAMTS16, ADAMTS3, ADRA1A, ADRA1B, AIF1, ALK, ANGPT1, ANK1, ANKRD18A, ANO3, ANXA1, APOE, APP, AQP4, ARHGAP24, ASTN1, ATP2C2, B4GALNT1, BCAN, BMPR1B, BOC, BRINP3, C1QL3, C1orf162, CA10, CALCRL, CAPG, CAPN3, CAV1, CCK, CCL4, CCL5, CCNA1, CCNB2, CCR7, CD14, CD163, CD19, CD2, CD36, CD37, CD3G, CD4, CD44, CD48, CD52, CD68, CD69, CD83, CD86, CDH1, CDH12, CDH4, CDH6, CDK1, CEMIP, CEMIP2, CENPF, CFAP44, CHODL, CLDN11, CNDP1, CNTN2, CNTNAP3B, CNTNAP5, COL12A1, COL1A2, COL25A1, CORO1A, CRHBP, CRYM, CSPG4, CTLA4, CTNNA3, CTSH, CTSS, CUX2, CX3CR1, CXCL14, CXCR4, CYTIP, DCAF4, DCN, DDR2, DDX31, DIAPH3, DNER, DRAXIN, DSCAM, EFHD1, EGFR, ELOVL2, EOMES, EPHA5, EPHA8, ERBB3, ERBB4, ERMN, ESRRG, EYA4, EZH2, FASLG, FBLN1, FCER1G, FCGR1A, FCGR3A, FGFR2, FGFR3, FILIP1, FLT1, FOXJ1, FOXP2, FSTL4, GABRA5, GAD1, GAD2, GAS2L3, GFI1, GFI1B, GJA1, GLI1, GLI2, GLRA1, GNLY, GPC5, GPNMB, GPR183, GPR34, GRIA2, GRIN2B, GRM8, GZMA, HBG1, HES1, HHATL, HHIP, HILPDA, HLA-DMB, HLA-DQA1, HS3ST2, HS3ST4, HS6ST3, HTR2A, HTR2C, IDH1, IDH2, IDO1, IFITM3, IGDCC3, IGF1, IGFBP3, IGFBP4, IGFBP5, IGFBP7, IL4, IL7R, ITGA8, ITGAM, ITGAX, ITGB2, KCNH5, KHDRBS2, KIRREL2, KIT, KLF2, KLF4, KLK6, KLRB1, LAMA2, LAMP5, LHX6, LHX9, LMX1A, LOX, LRRK1, LRRK2, LY86, LYPD6, LYPD6B, LYVE1, MAG, MAL, MCTP2, MEIS2, MEPE, MGST1, MKI67, MOBP, MOG, MS4A6A, MYC, MYCN, MYO16, MYO5B, MYRF, NCAM1, NCAM2, NCKAP5, NCOR2, NCSTN, NDST4, NES, NKG7, NNAT, NOTCH1, NPAS3, NPFFR2, NPNT, NPY1R, NR2F2, NR4A2, NRP1, NRXN3, NTNG1, NTNG2, NWD2, NXPH2, OLIG1, OLIG2, OPALIN, OTOGL, OTX2, P2RY12, P2RY13, PAX6, PBX3, PCNA, PCSK1, PCSK6, PDGFD, PDGFRA, PECAM1, PHLDB2, PLCE1, PLCH1, PLD5, PLEKHA7, POSTN, POU5F1B, POU6F2, PRDM6, PROX1, PSEN1, PSEN2, PSENEN, PTCH1, PTCHD4, PTPRC, PTPRO, PTPRZ1, PVALB, QKI, RALYL, RASGRP1, RBFOX3, RELN, RFTN1, RGS10, RGS16, RIT2, RNASET2, RNF144B, RORB, ROS1, RSPO2, RXFP1, RYR3, S100A4, SAMD5, SDK1, SEMA5A, SEMA6A, SERPINA3, SFRP2, SLC17A6, SLC17A7, SLC24A3, SLC26A4, SLC35F3, SLIT3, SNCG, SNTB2, SORCS1, SOX10, SOX11, SOX2, SOX4, SOX9, SPHKAP, SPI1, SPON1, SRC, SST, ST18, STAT3, STK32B, STXBP2, SULF1, SV2B, SYNPR, TAC1, TACR1, TENM1, TESPA1, TGFB1, TGFB2, TGFBI, THBS1, THEMIS, THSD4, THSD7B, TLL1, TMEM108, TMEM119, TMEM132C, TMEM132D, TMIGD3, TNC, TOP2A, TP53, TPH2, TREM2, TRHDE, TRIL, TRPC3, TRPC5, TRPC6, TRPM3, TSHZ2, TTYH1, TUBB4A, TULP1, UGT8, UNC5B, VCAN, VIP, VWC2L, WIF1, ZBBX, ZDHHC23, ZFHX3

Column: 13059_2025_3624_MOESM19_ESM.xlsx-RNAscope-LAMA2
Genes (9): CNTN2, DIAPH3, GLI1, NRXN3, PBX3, PLEKHA7, PTCH1, RBFOX3, TRPM3

Column: 13059_2025_3624_MOESM19_ESM.xlsx-Shared_96_genes-AIF1
Genes (94): AQP4, ASTN1, BMPR1B, BOC, CA10, CCR7, CD14, CD163, CD19, CD37, CD4, CD44, CD69, CD83, CFAP44, CNTN2, CNTNAP5, COL1A2, CTLA4, DCAF4, DCN, DDX31, DIAPH3, DRAXIN, DSCAM, EGFR, EOMES, EPHA5, EPHA8, ERBB4, ESRRG, EZH2, FCGR3A, FOXJ1, FOXP2, GABRA5, GFI1, GFI1B, GLI1, GLI2, GLRA1, GPC5, GRIA2, GRIN2B, GRM8, HHIP, HS6ST3, IGDCC3, IGF1, IGFBP7, IL4, ITGAM, KHDRBS2, LAMA2, LHX9, LMX1A, MEIS2, MKI67, MOG, MYC, MYCN, NCAM1, NCAM2, NCKAP5, NNAT, NPAS3, NRXN3, OLIG2, OTX2, PBX3, PLEKHA7, POU5F1B, PRDM6, PTCH1, PTPRC, PTPRO, QKI, RALYL, RBFOX3, RIT2, SEMA6A, SLC35F3, SRC, SV2B, TLL1, TMEM108, TMEM119, TMEM132D, TNC, TOP2A, TRPC3, TRPM3, TULP1, ZFHX3

Column: 13059_2025_3624_MOESM20_ESM.xlsx-mc_266-Genes; 13059_2025_3624_MOESM20_ESM.xlsx-mc_295a2-Genes; 13059_2025_3624_MOESM20_ESM.xlsx-merscope_295-Genes
Genes (95): AIF1, AQP4, ASTN1, BMPR1B, BOC, CA10, CCR7, CD14, CD163, CD19, CD37, CD4, CD44, CD69, CD83, CFAP44, CNTN2, CNTNAP5, COL1A2, CTLA4, DCAF4, DCN, DDX31, DIAPH3, DRAXIN, DSCAM, EGFR, EOMES, EPHA5, EPHA8, ERBB4, ESRRG, EZH2, FCGR3A, FOXJ1, FOXP2, GABRA5, GFI1, GFI1B, GLI1, GLI2, GLRA1, GPC5, GRIA2, GRIN2B, GRM8, HHIP, HS6ST3, IGDCC3, IGF1, IGFBP7, IL4, ITGAM, KHDRBS2, LAMA2, LHX9, LMX1A, MEIS2, MKI67, MOG, MYC, MYCN, NCAM1, NCAM2, NCKAP5, NNAT, NPAS3, NRXN3, OLIG2, OTX2, PBX3, PLEKHA7, POU5F1B, PRDM6, PTCH1, PTPRC, PTPRO, QKI, RALYL, RBFOX3, RIT2, SEMA6A, SLC35F3, SRC, SV2B, TLL1, TMEM108, TMEM119, TMEM132D, TNC, TOP2A, TRPC3, TRPM3, TULP1, ZFHX3

Column: 13059_2025_3624_MOESM20_ESM.xlsx-mc_295a1-Genes
Genes (94): AIF1, AQP4, ASTN1, BMPR1B, BOC, CA10, CCR7, CD14, CD163, CD19, CD37, CD4, CD44, CD69, CD83, CFAP44, CNTN2, CNTNAP5, COL1A2, CTLA4, DCAF4, DCN, DDX31, DIAPH3, DRAXIN, DSCAM, EGFR, EOMES, EPHA5, EPHA8, ERBB4, ESRRG, EZH2, FCGR3A, FOXJ1, FOXP2, GABRA5, GFI1, GFI1B, GLI1, GLI2, GLRA1, GPC5, GRIA2, GRIN2B, GRM8, HHIP, HS6ST3, IGDCC3, IGF1, IGFBP7, IL4, ITGAM, KHDRBS2, LAMA2, LHX9, LMX1A, MEIS2, MKI67, MOG, MYC, MYCN, NCAM1, NCAM2, NCKAP5, NNAT, NPAS3, NRXN3, OLIG2, OTX2, PBX3, PLEKHA7, POU5F1B, PRDM6, PTCH1, PTPRC, PTPRO, QKI, RBFOX3, RIT2, SEMA6A, SLC35F3, SRC, SV2B, TLL1, TMEM108, TMEM119, TMEM132D, TNC, TOP2A, TRPC3, TRPM3, TULP1, ZFHX3

Column: 13059_2025_3624_MOESM20_ESM.xlsx-merscope_266-Genes
Genes (95): AIF1, APOD, ASTN1, BMPR1B, BOC, CA10, CCR7, CD14, CD163, CD19, CD37, CD4, CD44, CD69, CD83, CFAP44, CNTN2, CNTNAP5, COL1A2, CTLA4, DCAF4, DCN, DDX31, DIAPH3, DRAXIN, DSCAM, EGFR, EOMES, EPHA5, EPHA8, ERBB4, ESRRG, EZH2, FCGR3A, FOXJ1, FOXP2, GABRA5, GFI1, GFI1B, GLI1, GLI2, GLRA1, GPC5, GRIA2, GRIN2B, GRM8, HHIP, HS6ST3, IGDCC3, IGF1, IGFBP7, IL4, ITGAM, KHDRBS2, LAMA2, LHX9, LMX1A, MEIS2, MKI67, MOG, MYC, MYCN, NCAM1, NCAM2, NCKAP5, NNAT, NPAS3, NRXN3, OLIG2, OTX2, PBX3, PLEKHA7, POU5F1B, PRDM6, PTCH1, PTPRC, PTPRO, QKI, RALYL, RBFOX3, RIT2, SEMA6A, SLC35F3, SRC, SV2B, TLL1, TMEM108, TMEM119, TMEM132D, TNC, TOP2A, TRPC3, TRPM3, TULP1, ZFHX3
